Paper: PMC12522551
Source: Rummagene, which extracts columns of genes from supplementary tables. Genes are given as human symbols even where the study used another organism, and not in the table's order.

Column: 12916_2025_4363_MOESM4_ESM.docx-0-Unnamed_0; 12916_2025_4363_MOESM5_ESM.docx-0-Unnamed_0
Genes (14): IL10, CXCL10, IL2, VEGFA, IL15, CXCL8, IL6, CCL2, IL13, IL7, IL5, IL4, IL17A, CCL5
